Paper: PMC12706077 (part 1 of 2)
Source: Rummagene, which extracts columns of genes from supplementary tables. Genes are given as human symbols even where the study used another organism, and not in the table's order.

Column: 44318_2025_598_MOESM3_ESM.xlsx-Dataset_EV1-HUNTER_SHUNTER_DME-Genes
Genes (171): A1BG A2M ACTB ACTC1 ADAMTS13 AFM AGT AHSG ALB ALDOB AMBP ANG APCS APOA1 APOA4 APOB APOC1 APOC3 APOC4 APOD APOE APOH APOL1 APOM ATP5F1A ATP5F1B ATRN AZGP1 B2M BASP1 BTD C1QB C1QC C1R C1RL C1S C1orf56 C2 C3 C4A C4BPA C5 C6 C7 C8A C8B C9 CAT CD14 CD5L CDH5 CFD CFH CFHR1 CFHR2 CFI CFP CLU CNDP1 COMP CP CPN1 CRTAC1 CST3 DEFA1B ECM1 EFEMP1 F10 F11 F12 F13A1 F13B F2 F5 F7 F9 FBLN1 FCGBP FCGR3A FCN3 FGA FGB FGG FN1 GC GPLD1 GSN H1-4 H2AC8 H4C16 HADHB HBA2 HBB HBD HEG1 HGFAC HP HPX HRG HRNR HSPA5 HSPD1 HSPG2 IGFALS IGFBP3 IGFBP4 IGFBP5 ITIH1 ITIH2 ITIH3 ITIH4 JCHAIN KLKB1 KNG1 KRT1 KRT10 KRT2 KRT5 KRT9 LBP LCAT LCP1 LGALS3BP LPA LRG1 LRP1 LUM LYZ MASP1 MASP2 MEGF8 MPDZ MST1 MUC16 MYH7 MYH9 MYL2 NID1 ORM2 PGLYRP2 PI16 PLG PRDX2 PRG4 PROC PROS1 QSOX1 RBP4 SAA1 SAA2-SAA4 SELENOP SERPINA1 SERPINA3 SERPINA4 SERPINA5 SERPINC1 SERPIND1 SERPINF1 SERPINF2 SERPING1 SHBG SOD3 TF TFRC TGFBI THBS1 TNXB TTR VASN VTN VWF

Column: 44318_2025_598_MOESM4_ESM.xlsx-Dataset_EV2-HUNTER_SHUNTER_PE-Gene
Genes (262): A1BG A2M ACTA2 ACTB ACTG1 ADAMTSL4 AFM AGT AHSG ALAD ALB ALDOB AMBP ANG APCS APOA1 APOA4 APOB APOC1 APOC3 APOC4 APOD APOE APOH APOL1 APOM ASL ATP5F1A ATP5F1B ATRN AZGP1 B2M B4GALT1 BCHE BTD C1QA C1QB C1QC C1R C1RL C1S C2 C3 C4A C4B C4BPA C5 C6 C7 C8A C8B C9 CA1 CA2 CACNG3 CAMP CCL16 CD14 CD5L CD93 CDH13 CFB CFH CFHR3 CFHR4 CFHR5 CFI CFL1 CFP CKM CLU CNDP1 CNTFR COL3A1 COMP COX5B CP CPB2 CRISP3 CRP CS CSF1R CST3 CYC1 DACH1 DCD ECM1 EEF1A1 EFEMP1 EFEMP2 F11 F12 F13B F2 F5 F7 F9 FAH FBLN1 FBLN5 FBN1 FCGBP FCGR3A FCGR3B FCN1 FCN2 FCN3 FETUB FGA FGB FGG FKBP1A FN1 GAPDH GC GNPTG GOT2 GP6 GPLD1 GRN GSN GSS GSTA1 H2AC4 H2BC12 H4C1 HABP2 HADH HBA1 HBB HBD HBG1 HEG1 HGFAC HLA-A HP HPD HPR HPX HRG HSP90AB1 HSP90B1 HSPA8 HSPD1 HSPG2 HTRA1 ICAM1 ICE1 IDH1 IGF1 IGF2 IGFALS IGFBP2 IGFBP3 IGFBP4 IGFBP5 IGFBP6 IGFBP7 IGL IGLL5 IL1RAP INHBC INHBE IRF7 ITIH1 ITIH2 ITIH3 ITIH4 JCHAIN KLKB1 KNG1 KRT1 KRT10 KRT9 LBP LCAT LGALS3 LGALS3BP LILRA3 LOC102724971 LPA LRG1 LTBP2 MAN1A1 MARCO MASP2 MDH1 MDH2 MMP2 MST1 MYH6 MYL1 MYL2 MYL3 NEO1 NFE2L3 NID1 NPM1 NRCAM OLFML3 ORM1 ORM2 PDIA3 PF4 PGLYRP2 PGM1 PIGR PLG PON1 POTEF PPBP PPIA PRAP1 PRG4 PROC PROS1 PRTN3 PSMB7 PTGDS PXDN RBP4 RNASE1 ROBO4 S100A9 SAA1 SAA2-SAA4 SBSN SELENOP SELL SERPINA1 SERPINA10 SERPINA11 SERPINA3 SERPINA4 SERPINA6 SERPINC1 SERPIND1 SERPINF1 SERPINF2 SERPING1 SHBG SORD SYT14 TF TGFBI THBS1 THBS4 TIE1 TIMD4 TKT TNC TNXB TPM1 TTR TYMP UQCRQ VASN VCAM1 VTN VWF ZG16 ZNF350

Column: 44318_2025_598_MOESM7_ESM.xlsx-Dataset_EV5-Eculizumab_ECUSTEC-Gene
Genes (240): A1BG A2M ABAT ACAA1 ACAN ACIN1 ACTA2 ACTB ACTC1 ACTG1 ADGRV1 ADIPOQ AFM AGRN AGT AHNAK2 AHSG ALB ALDOA AMBN AMBP ANGPTL3 APCS APOA1 APOA4 APOB APOC1 APOC3 APOD APOE APOH APOL1 APOM ARHGDIB ART3 ASL ATP6AP1 ATRN AZGP1 B2M B4GALT1 BCHE C1QTNF1 C1R C1RL C1S C1orf56 C3 C4A C4BPA C5 C6 C7 C8A C8G C9 CAPNS1 CAVIN1 CD14 CD5L CD99 CDH13 CDH2 CDH3 CDRT15 CFB CFH CFHR1 CFHR4 CFI CFL1 CHCHD3 CHGA CHGB CLU COL18A1 COL1A1 COL3A1 COL6A3 CP CPA1 CPB2 CPN1 CRISP3 CRP CSF1R CST3 DAG1 DCD DEFA6 DNAH3 ECM1 EMILIN2 ENG F12 F13B F2 FBLN1 FCN1 FCN2 FETUB FGA FGB FGG FGL1 FKBP1A FN1 GALNT2 GAPDH GC GCG GMFG GNPTG GPLD1 GRN GSN GSS H1-4 H2BC12 HBB HBD HBE1 HEG1 HMGN5 HP HPR HPX HRG HSP90B1 HSPA1A HSPG2 IGF2 IGFALS IGFBP2 IGFBP3 IGFBP4 IGFBP6 IGL IGLL5 IGSF9B INHBC IRF7 ITIH1 ITIH2 ITIH3 ITIH4 KNG1 KRT1 KRT10 KRT2 LBP LEAP2 LGALS3BP LILRA3 LMAN1 LOC102723407 LOC102724971 LPA LRG1 LTBP2 MADCAM1 MAN1A1 MAP4 MASP2 MFAP4 MGP MMP14 NPPB NUCB1 OLFM1 ORM1 ORM2 P4HB PDGFB PDIA3 PENK PF4 PGLYRP2 PIGR PIK3IP1 PKD1L1 PLG PLTP POLR2G POTEE PRAP1 PRDX6 PRH1 PROS1 PSAP PSMB5 PTGDS PTH2R PXDN QSOX1 RBP4 RCSD1 RETN ROBO4 S100A8 S100A9 SAA1 SAA2 SAA2-SAA4 SBSN SCG2 SDK1 SELENOP SELL SERPINA1 SERPINA3 SERPINA6 SERPINC1 SERPIND1 SERPINF1 SERPINF2 SERPING1 SNED1 SPINK5 SPP1 SST TF TFF3 TGFBI THBS1 THBS3 THBS4 TIMD4 TMSB4X TNXB TTR TYMP UGP2 URB2 VASN VCAM1 VIM VTN VWF YIPF3

Column: 44318_2025_598_MOESM9_ESM.xlsx-Dataset_EV7-SLE_Cohort-Unnamed_3
Genes (150): A1BG A2M ACADVL ACTB ACTG1 ACTG2 ACTN1 AFM AGT AHSG ALB AMBP ANGPTL3 APCS APOA1 APOA4 APOB APOC1 APOC3 APOC4 APOD APOE APOH APOL1 ATP5F1B ATRN AZGP1 BCHE C1QC C1R C1RL C1orf56 C3 C4B C4BPA C5 C6 C7 C8A C8B C8G C9 CALD1 CAT CAVIN2 CD14 CD5L CFB CFH CFHR1 CFI CLU CP CPB2 CRISP3 CRTAC1 DCD ECM1 EFEMP1 F12 F13A1 F13B F2 F9 FBLN1 FERMT3 FGA FGB FGG FLNA FN1 GC GPLD1 GSN H2BC12 HP HPX HRG HRNR HSPA8 IGFALS IGFBP3 IGL IGLL5 INHBC ITGB3 ITIH1 ITIH2 ITIH3 ITIH4 JCHAIN KLKB1 KNG1 KRT1 KRT10 KRT14 KRT17 KRT2 KRT8 KRT9 LGALS3BP LPA LRG1 MAN1A1 MARCO MASP2 MYH9 OLFM1 ORM1 ORM2 P4HB PARVB PDIA3 PF4 PGLYRP2 PLG PLTP POTEE PPBP PRG4 PROC PROS1 PTGDS RAP1B RBP4 SAA1 SAA2 SAA2-SAA4 SELENOP SERPINA1 SERPINA3 SERPINA6 SERPINC1 SERPINF1 SERPINF2 SERPING1 SOD3 TF THBS1 THBS4 TLN1 TMEM40 TNXB TPM1 TPM3 TPM4 TTR VASP VCL VTN

Column: 44318_2025_598_MOESM10_ESM.xlsx-Dataset_EV8-MOFA_Factor_Weights-Gene
Genes (49): A1BG A2M ACTB ACTG2 AHSG AMBP APOA1 APOB APOE APOH APOL1 C3 C8A C8B C9 CAVIN2 CFH CLU F2 FGA FGB FGG FN1 GSN HP HPX HRG IGL IGLL5 ITIH2 ITIH4 KNG1 KRT1 KRT10 KRT2 KRT9 MYH9 PPBP SAA2-SAA4 SERPINA3 SERPINA6 SERPINC1 SERPING1 TF THBS1 THBS4 TPM1 VASP VTN

Column: 44318_2025_598_MOESM11_ESM.xlsx-Dataset_EV9-LN_Patients-Gene
Genes (192): A1BG A2M ACAA1 ACADVL ACTA1 ACTB ACTG1 ADIPOQ AFM AGT AHSG ALB ALDOA AMBP ANGPTL3 APCS APOA1 APOA4 APOA5 APOB APOC1 APOC3 APOC4 APOD APOE APOH APOL1 ASPRV1 ATRN AZGP1 B2M B4GALT1 BCHE C1QC C1R C1RL C1S C3 C4A C4B C4BPA C5 C6 C7 C8A C8B C9 CAPG CD14 CD5L CDH13 CFB CFH CFHR4 CFI CFL1 CLEC3B CLU COL3A1 CP CPB2 CPN1 CRISP3 CSF1R DCD DSP ECH1 ECM1 EEF1A1 EPS8L1 F12 F13B F2 F5 F9 FBLN1 FCGBP FCN3 FETUB FGA FGB FGG FLG2 FN1 GC GNPTG GP6 GPLD1 GRN GSN H1-4 HABP2 HBB HGFAC HP HPR HPX HRG HSPA1A IGF2 IGFALS IGFBP3 IGFBP6 IGL IGLL5 INHBC ITIH1 ITIH2 ITIH3 ITIH4 JCHAIN JUP KLKB1 KNG1 KRT1 KRT10 KRT14 KRT16 KRT2 KRT5 KRT6A KRT9 LGALS3BP LILRA3 LOC102723407 LPA LRG1 LTBP1 MAN1A1 MASP2 MBL2 MMRN1 MST1 MYH9 NOTCH1 ORM1 ORM2 P4HB PDIA3 PF4 PF4V1 PGAM1 PGLYRP2 PIGR PLG POF1B PPBP PRDX6 PRG4 PROS1 PTGDS PTH2R PZP QSOX1 RBP4 RETN RNASE1 ROBO4 S100A9 SAA1 SAA2-SAA4 SBSN SELENOP SELL SERPINA1 SERPINA10 SERPINA11 SERPINA3 SERPINA4 SERPINA6 SERPINA7 SERPINB3 SERPINC1 SERPINF1 SERPINF2 SERPING1 SFN SNED1 TECR TF THBS1 THBS4 TNXB TTR TUBA1B TUBB TYMP VASN VTN VWF YBX3 YWHAE

Column: 44318_2025_598_MOESM12_ESM.xlsx-Dataset_EV10-InVitro_Trypsin-Gene
Genes (178): A1BG A2M ABCC3 ACAA2 ACAT1 ACLY ACO2 ACTB ACY1 AGPS AGT AHSG AK4 AKR1A1 ALB ALDH4A1 ALDH6A1 ALDOB AMBP APCS APOA1 APOA4 APOB APOC3 APOE APOH ATP10B ATP1A1 ATP5F1A ATP5F1B ATP5MK ATRN AUH AZGP1 BBLN BCHE BHMT C1QB C1QC C1R C1orf56 C2 C3 C4BPA C5 C7 C8A C9 CD14 CFH CLTC CLU COL1A1 COX5B CP CPB2 CPN2 CYB5A EEF1A1 EFEMP1 F13B F2 FCGBP FGA FGB FGG GAPDH GATM GC GCC2 GPLD1 GPX5 GSN H2AZ1 H2BC12 HBB HNRNPA2B1 HNRNPM HP HPR HPX HRG HS3ST3A1 HSD17B10 HSP90AA1 HSP90AB1 HSP90B1 HSPA1A HSPA1L HSPA5 HSPA6 HSPA8 HSPA9 HSPD1 IDH3A IGFBP3 IGLL5 IGSF21 IRF7 ITIH1 ITIH2 ITIH3 ITIH4 ITSN2 KCNH4 KNG1 KRT19 KRT32 KRT8 LBP LDHA LMNA LOC102724971 LPA LRG1 LYZ MAPK1 MARCO MASP1 MB MDH1 MST1R MTMR3 MYH9 MYL12B NAV3 NDRG1 NEK8 NLRP1 OGDH PBLD PC PDHA2 PDHB PEBP1 PGK2 PHB1 PLG PLTP PON1 PPIAL4A PRDX2 PROC PROM1 PROS1 PZP RBP4 SDHA SERPINA1 SERPINA3 SERPINC1 SERPIND1 SERPING1 SLC25A10 SLC25A3 SLC25A5 SLC9D1 STXBP4 SUCLG2 TCP1 TF TGFBI THBS4 TNFAIP2 TNXB TPM1 TTR TUBA4B TUBB TUBB4A TUBB6 UBB VCAM1 VCL VIL1 VIM VTN ZNF711

Column: 44318_2025_598_MOESM13_ESM.xlsx-Dataset_EV11-InVitro_GluC-Gene
Genes (106): A1BG A2M AFM AGT AHSG ALB AMBP APCS APOA1 APOA2 APOA4 APOB APOC1 APOC2 APOC3 APOD APOE APOH APOL1 ASDURF ATRN AZGP1 B4GALT1 C1QA C1R C1RL C1S C2 C3 C4A C4BPA C5 C6 C7 C8A C8B C9 CAT CD5L CFB CFH CFI CLEC3B CLU CP CPN2 CRISP3 DBH ECM1 EFEMP1 F10 F12 F13B F2 FCN3 FGA FGB FGG GC GSN HBD HEG1 HP HPR HPX HRG HSPG2 IGL IGLL5 IQCB1 ITIH1 ITIH2 ITIH3 ITIH4 KLKB1 KNG1 KRT10 LBP LOC102723407 LPA LRG1 MMP2 NKX2-5 NUP160 ORM1 ORM2 PIGR PLG PON1 PPFIA1 PRG4 PTPRF SERPINA1 SERPINA2 SERPINA3 SERPINA4 SERPINC1 SERPIND1 SERPINF2 SERPING1 TF TLN2 TNXB TTR VTN ZNF185

Column: 44318_2025_598_MOESM15_ESM.xlsx-Dataset_EV13_MASP-1_LHF1Triplex-Genes
Genes (46): A1BG A2M ALB APCS APOA1 APOA4 APOB APOC3 APOE APOL1 ARID1B BCHE C3 C4B_2 C5 C9 CDH13 CFB CFH CLU COL18A1 CPB2 CRISP3 F2 FGA FKBP1A GSN HBA2 HP HPX HRG IGFBP3 ITIH2 ITIH3 ITIH4 KNG1 LRG1 MAN1A1 PPBP PROS1 SELL SERPINA3 SERPINA6 SERPINC1 TGFBI TTR

Column: 44318_2025_598_MOESM16_ESM.xlsx-Dataset_EV14_MASP-3_LHF1Triplex-Genes
Genes (49): A1BG A2M ALB APCS APOA1 APOA4 APOB APOC3 APOE APOL1 ARID1B BCHE C3 C4B_2 C5 C9 CDH13 CFAP57 CFB CFH CLU COL18A1 CPB2 CRISP3 FGA FKBP1A HBA2 HP HPX HRG IGFBP3 ITIH1 ITIH2 ITIH3 ITIH4 KNG1 LPA LRG1 MAN1A1 PPBP PROS1 PTGDS PZP SELL SERPINA3 SERPINA6 SERPINC1 TGFBI TTR

Column: 44318_2025_598_MOESM18_ESM.xlsx-Dataset_EV16-SLE_SEC-Ntermini-Gene
Genes (119): A1BG A2M ACTB AFM AGT AHSG ALB AMBP APCS APOA1 APOA4 APOB APOC1 APOC2 APOC3 APOD APOE APOH APOL1 AZGP1 BCHE C1R C1RL C1S C2 C3 C4A C4BPA C5 C6 C7 C8A C8B C8G C9 CALM1 CD14 CD5L CFB CFH CFHR1 CFHR2 CFI CLU COMP CP CPB2 CRISP3 CSF1R ECM1 F12 F2 F9 FCN3 FETUB FGA FGB FGG FGL1 FN1 GC GPLD1 GSN HP HPR HPX HRG HSPG2 IGFALS IGL IGLL5 IRF7 ITIH1 ITIH2 ITIH3 ITIH4 JCHAIN KLKB1 KNG1 KRT1 KRT10 KRT8 KRT9 LBP LGALS3BP LOC102724971 LPA LRG1 LRRC7 MST1 ORM1 ORM2 PGLYRP2 PIGR PLG PLTP POTEF PROS1 PTGDS PZP RBP4 SAA1 SAA2 SAA4 SERPINA1 SERPINA3 SERPINA4 SERPINC1 SERPIND1 SERPINF1 SERPINF2 SERPING1 SYT14 TF TGFBI TTR VASN VTN VWF

Column: 44318_2025_598_MOESM19_ESM.xlsx-Dataset_EV17-C3-LHF1_PD_Plasma-Gene
Genes (1392): A1BG A2M A2ML1 ABAT ABCF1 ABI1 ABI2 ABLIM1 ABRAXAS2 ACAA2 ACADSB ACADVL ACIN1 ACLY ACO2 ACOT7 ACOX1 ACSL4 ACTA1 ACTB ACTBL2 ACTC1 ACTN1 ACTN4 ACTR1A ACTR2 ACTR3 ACY3 ADA2 ADAM10 ADAMTS13 ADAMTSL4 ADD1 ADD2 ADD3 ADH1B ADIPOQ AFDN AFM AGL AGO2 AGT AHSG AIFM1 AIMP1 AK2 AK3 AK4 AKR1A1 AKR7A2 ALAD ALB ALCAM ALDH6A1 ALDH8A1 ALDOA ALDOB ALDOC ALOX12 ALOX12B AMBP AMPD2 ANG ANGPTL6 ANO6 ANOS1 ANTXR2 ANXA1 ANXA2 AP1B1 AP2A1 AP2B1 AP2M1 AP2S1 AP3B1 AP3D1 AP3M1 APCS APMAP APOA1 APOA2 APOA4 APOA5 APOB APOC1 APOC3 APOC4 APOD APOE APOF APOH APOL1 APOM APP ARF4 ARG1 ARHGAP1 ARHGAP15 ARHGAP18 ARHGAP45 ARHGAP6 ARHGDIA ARHGDIB ARHGEF2 ARL6IP5 ARPC1B ARPC2 ARPC3 ARPC4 ARPC5 ARRB1 ARRDC1 ASAH1 ASGR2 ASL ASPN ASS1 ATE1 ATF7 ATP1A1 ATP2A2 ATP2A3 ATP5F1A ATP5F1B ATP5F1C ATP5F1D ATP5MF ATP5PD ATP5PO ATP6AP2 ATP6V1A ATP6V1B2 ATP6V1D ATP6V1E1 ATP6V1G1 ATRN AZGP1 AZU1 B3GNT2 BABAM2 BAIAP2L1 BANF1 BASP1 BCAP31 BCHE BCLAF1 BDNF BIN2 BIRC6 BLMH BLVRB BPIFB1 BRCC3 BRD4 BRK1 BSG BTD BTF3 BTK BUB3 C1QA C1QB C1QBP C1QC C1QTNF1 C1R C1RL C1S C1orf116 C1orf56 C2 C3 C3orf85 C4A C4B C4BPA C4BPB C6 C6orf120 C7 C8A C8B C8G C8orf33 C9 CA3 CACNA2D1 CAD CADM1 CALB1 CALD1 CALML3 CALML5 CALR CALU CAMP CANX CAP1 CAPN1 CAPNS1 CAPZA1 CAPZA2 CAPZB CASP14 CASS4 CAVIN1 CAVIN2 CCAR1 CCAR2 CCDC88A CCL18 CCL5 CCN1 CCN2 CCN5 CCT2 CCT3 CCT4 CCT5 CCT6A CCT7 CCT8 CD14 CD36 CD44 CD5L CD84 CD9 CD93 CDC37 CDC42 CDC50A CDH1 CDH2 CDH5 CDK14 CDKL3 CDSN CEMIP CEP170 CETP CFAP20 CFD CFH CFHR1 CFHR2 CFHR4 CFHR5 CFI CFL1 CFP CHAD CHCHD3 CHDH CHGA CHL1 CHMP1A CHMP4B CHP1 CIRBP CKAP5 CLDN3 CLEC3B CLIC1 CLINT1 CLIP2 CLTC CLU CLUH CMPK1 CMTM5 CMTM6 CNBP CNDP1 CNN2 CNST CNTN1 COASY COBLL1 COG4 COL18A1 COL1A1 COL6A3 COL8A1 COLEC10 COLEC11 COMP COPA CORO1A CORO1B CORO1C COX4I1 COX5A COX5B COXFA4 CP CPA4 CPB2 CPN1 CPN2 CPSF6 CPSF7 CPT1A CRACD CRIP1 CRIP2 CRISP3 CRISPLD2 CRKL CRNN CRTAC1 CRYZ CSAD CSNK1A1 CSNK2A1 CSNK2A2 CSPG4 CSRP1 CSRP2 CST1 CST3 CST6 CSTA CSTB CTBS CTHRC1 CTIF CTNNA1 CTPS1 CTSB CTSC CTSS CTSW CTTN CXCL12 CYB5R1 CYB5R3 CYFIP1 DAB2 DAG1 DBH DBI DBN1 DBNL DBR1 DBT DCAF8 DCD DCTN1 DCTN4 DDOST DDX17 DDX6 DECR1 DEFA1 DEFB4A DHRS4 DHRS7 DHX15 DHX29 DHX36 DHX8 DIP2B DKC1 DLG1 DLST DMKN DMTN DNAJA1 DNASE2 DNM1L DNPEP DOCK5 DOK2 DOK3 DPEP2 DPYSL2 DRAP1 DRG1 DSC1 DSC3 DSG1 DSP DSTN DYNC1I2 ECE1 ECM1 ECM2 EEF1A1 EEF1B2 EEF1D EEF1G EEF2 EFEMP1 EFTUD2 EHD1 EHD3 EHD4 EHHADH EIF1AY EIF2S1 EIF2S2 EIF2S3 EIF3B EIF3CL EIF3D EIF3E EIF3G EIF3H EIF3I EIF3L EIF4A1 EIF4H EIF5A EIF5B EIF6 ELAVL1 ELMO1 ELN ELOB EMD EMILIN1 EML4 ENDOD1 ENO1 ENO2 ENO3 ENPP2 EPB41 EPB41L3 EPHA2 EPRS1 EPS15 EPS8 ERI1 ERP29 ESAM ESYT1 ETFA ETFB EXOSC6 EXT1 EZR F10 F11 F11R F12 F13A1 F13B F2 F5 F7 F9 FABP5 FAH FAM120A FARP1 FASN FBL FBLN1 FBLN5 FBLN7 FBN1 FBXL18 FBXO42 FCER1G FCGBP FCGR3A FCGR3B FCN1 FCN2 FCN3 FCSK FERMT3 FETUB FGA FGB FGF1 FGFBP2 FGFRL1 FGG FGL1 FGL2 FH FHL1 FHOD1 FKBP1A FKBP3 FLG FLG2 FLII FLNA FLNB FLOT1 FLOT2 FN1 FN3K FOXA1 FRG1 FRZB FSTL1 FUCA1 FUS FYB1 FYN G6PD GALNT5 GANAB GAPDH GARS1 GART GAS2L1 GC GCLM GDI2 GFPT1 GGCT GGH GK GLIPR2 GLO1 GLUD1 GLUL GLYATL1B GM2A GMDS GMPPB GMPS GNA13 GNAI2 GNAQ GNAZ GNB1 GNLY GNPTG GOT1 GP1BA GP1BB GP5 GP9 GPD2 GPHN GPLD1 GPNMB GPX1 GPX3 GPX5 GRK5 GRK6 GSDMA GSN GSR GSS GSTO1 GTF2F1 GTF2F2 H1-4 H1-5 H2AC4 H2AZ1 H2BC12 H4C1 H6PD HABP2 HADH HADHB HAL HAMP HBD HBG2 HBS1L HDAC1 HDAC2 HEXIM1 HGF HGFAC HLA-A HLA-B HMGB1 HMGB2 HMGCS1 HNRNPA1 HNRNPA2B1 HNRNPA3 HNRNPC HNRNPD HNRNPK HNRNPL HNRNPLL HNRNPU HP HPCAL1 HPR HPRT1 HPSE HPX HRG HRNR HSD17B10 HSD17B4 HSD17B8 HSP90AA1 HSP90AB1 HSP90B1 HSPA1A HSPA4 HSPA5 HSPA8 HSPA9 HSPB1 HSPBAP1 HSPD1 HSPE1 HSPG2 HTRA1 HTRA2 HUWE1 HYOU1 ICAM1 ICAM2 IDH1 IDH2 IDH3A IDH3G IDI1 IGF1 IGF2R IGFALS IGFBP2 IGFBP3 IGFBP4 IGFBP5 IGFBP6 IGFBP7 IGLL1 IGLL5 IL1RAP IL36G ILF2 ILF3 ILK IMMT IMPA2 INF2 INHBC INHBE IPO5 IPO7 IQGAP1 IQGAP2 IRS2 ITGA2 ITGA2B ITGA6 ITGB1 ITGB3 ITIH1 ITIH2 ITIH3 ITIH4 ITPR1 JCHAIN JUP KALRN KARS1 KIF2A KIF5B KLC1 KLK10 KLK5 KLK7 KLKB1 KNG1 KPLCE KPNB1 KPRP KRAS KRT10 KRT13 KRT14 KRT15 KRT16 KRT17 KRT18 KRT19 KRT23 KRT3 KRT4 KRT5 KRT6A KRT6B KRT6C KRT76 KRT77 KRT78 KRT80 KRTDAP LACRT LAMB1 LAMC1 LAMP1 LAMTOR1 LANCL2 LAP3 LASP1 LBP LCAT LCN1 LCP1 LDHA LDHB LDLRAP1 LECT2 LGALS1 LGALS3 LGALS3BP LGALS7 LGALSL LILRA3 LIMA1 LIMS1 LIN7A LLGL1 LMNA LOXL1 LPA LPL LRG1 LRP1 LRRC47 LRRC59 LRRFIP2 LRRTM2 LTBP1 LUM LYVE1 M6PR MACROD1 MAGED2 MAN1A1 MANF MAOB MAP4 MAPK1 MAPRE1 MAPRE2 MARCKS MARK2 MASP1 MASP2 MBL2 MCAM MCTS1 MDH1 MDH2 MED1 MEF2C MEF2D MEMO1 METAP2 MFSD1 MGAT1 MGP MICAL1 MIF MINK1 MINPP1 MLEC MMAB MMP19 MMP2 MMRN1 MNDA MOV10 MPIG6B MPO MPP1 MSI2 MSN MST1 MTA2 MTAP MTDH MTHFD1 MUCL1 MYCT1 MYH1 MYH10 MYH6 MYH9 MYL1 MYL12B MYL6 MYL9 MYLK MYO18A MYO1E MYO9B NAA10 NAA15 NAA16 NACA NAPG NAPSA NBL1 NCCRP1 NCKAP1 NDUFB10 NDUFS1 NDUFS3 NEK7 NEMF NEO1 NEU2 NF2 NFIB NFIC NFYA NHERF1 NID1 NME1 NNT NONO NOTCH3 NPLOC4 NPM1 NRGN NRP1 NSUN2 NUCB1 NUCB2 NUCLEOLIN NUDT19 NUDT21 NUMB OAF OAT OGDH ORM1 ORM2 OSBP OSGEP OSTF1 P4HB PA2G4 PABPC1 PABPN1 PACSIN2 PACSIN3 PAFAH1B1 PAFAH1B2 PAFAH1B3 PAH PAICS PAK6 PALM2AKAP2 PAM PAPLN PARK7 PARVB PATL1 PC PCBP1 PCBP2 PCK1 PCMT1 PCOLCE PCSK6 PCSK9 PCYOX1 PCYOX1L PDAP1 PDCD10 PDCD6IP PDGFA PDGFC PDGFD PDHB PDIA3 PDIA5 PDIA6 PDLIM1 PDLIM5 PDLIM7 PEBP1 PECAM1 PEPD PF4 PF4V1 PFKL PFN1 PFN2 PGAM1 PGD PGK1 PGLYRP2 PGRMC1 PHB1 PHB2 PHGDH PI16 PICALM PIGR PIP PIP4K2A PIP4K2B PIP4K2C PIP5K1C PITPNM2 PKM PKP1 PLA1A PLA2G2A PLA2G7 PLAT PLBD1 PLCB3 PLCB4 PLEC PLEK PLEKHF2 PLG PLIN3 PLP2 PLTP PLXDC2 PNKD PNP POF1B PON1 PON3 POP1 POP4 PPAT PPBP PPIB PPIF PPIL4 PPL PPP1CA PPP1CC PPP1R14A PPP2R1A PRAF2 PRDX2 PRDX3 PRDX4 PRDX5 PRDX6 PRG4 PRKACA PRKAR1A PRKAR2B PRKCB PRKCD PRKCSH PRMT1 PRMT3 PRNP PROC PROS1 PROZ PRPF19 PRPF3 PRPF40A PRPF8 PRPSAP1 PRRC2C PRSS2 PRSS3 PSAPL1 PSMA1 PSMA2 PSMA3 PSMA5 PSMA6 PSMB1 PSMB4 PSMB5 PSMB6 PSMC2 PSMC5 PSMD11 PSMD13 PSMD14 PSMD2 PSMD3 PSMD4 PSMD7 PSME3 PSME4 PSPC1 PSTPIP2 PTBP1 PTGS1 PTMS PTPN1 PTPN11 PTPRJ PVR PXDN PXK PYGB PZP QARS1 QSOX1 RAB10 RAB11B RAB14 RAB1B RAB27B RAB6B RAB7A RAB8A RAB8B RABL6 RAC1 RACK1 RALA RALB RALBP1 RAN RAP1B RAP1GAP2 RAP2A RARS1 RASA3 RASGRP2 RBBP4 RBM27 RBMX RBPJ RCC1 RCC2 RCN1 RDH11 RDX REPS1 RGS18 RHOA RHOF RIN3 RIT1 RNASE1 RNASE3 RNASE7 RNF40 RNH1 RO60 ROBO4 ROCK2 RPA1 RPL10A RPL11 RPL12 RPL14 RPL19 RPL22 RPL23A RPL24 RPL27 RPL27A RPL30 RPL31 RPL35A RPL38 RPL5 RPL6 RPL7A RPL8 RPLP0 RPLP2 RPN1 RPP25L RPS10 RPS13 RPS14 RPS15A RPS16 RPS17 RPS18 RPS19 RPS2 RPS20 RPS21 RPS25 RPS27 RPS3 RPS3A RPS4X RPS7 RPS8 RPSA RRAGB RRAGC RRBP1 RSU1 RTCB RTN4 RTRAF S100A12 S100A4 S100A7 S100A8 S100A9 SAA1 SAA2 SAA2-SAA4 SACM1L SAFB SAMD14 SAMHD1 SARS1 SBSN SCAMP2 SCARF1 SCGB1D2 SDHA SDHB SDR9C7 SEC22B SEC23A SEC23B SEC24C SEC24D SEC31A SEC62 SELENBP1 SELENOP SELL SELP SEPTIN11 SEPTIN2 SEPTIN5 SEPTIN6 SEPTIN7 SEPTIN9 SERBP1 SERPINA1 SERPINA10 SERPINA11 SERPINA12 SERPINA3 SERPINA4 SERPINA5 SERPINA6 SERPINA7 SERPINB1 SERPINB12 SERPINB3 SERPIND1 SERPINE1 SERPINE2 SERPINF1 SERPINF2 SERPING1 SET SF1 SF3A1 SF3A2 SF3A3 SF3B1 SF3B2 SF3B3 SF3B4 SF3B6 SFPQ SH3BGRL2 SH3BGRL3 SHBG SHMT2 SHOC2 SKAP2 SKP1 SLAIN2 SLC25A3 SLC25A5 SLC25A6 SLC27A2 SLC2A3 SLC38A10 SLC3A2 SLC44A1 SLC4A1 SLC9A1 SLIT2 SLK SLMAP SLPI SLURP2 SMAD1 SMAD9 SNAP23 SNAP29 SNCA SND1 SNRNP200 SNRNP70 SNRPA SNRPA1 SNRPB SNRPC SNRPD1 SNRPD2 SNRPD3 SNRPE SNRPF SNUPN SNW1 SNX9 SOD2 SOD3 SON SPAG9 SPARC SPARCL1 SPECC1 SPN SPP2 SPTAN1 SPTB SPTBN1 SRC SRGAP2 SRGN SRP14 SRP54 SRP9 SRRT SRSF1 SRSF2 SRSF3 SRSF7 SSB SSRP1 ST13 ST6GAL1 ST6GALNAC6 STAT3 STAU1 STIM1 STIP1 STK10 STK24 STOM STX11 STXBP1 STXBP2 SUB1 SUCLG2 SULT1A3 SUPT16H SYK SYNCRIP SYTL4 TAGLN2 TAOK1 TAOK3 TBCA TBXAS1 TC2N TCP1 TF TFPI TFRC TGFB1 TGFB1I1 TGFBI TGM1 TGM2 TGM3 THBS1 THOC2 TIMP1 TIMP3 TINAGL1 TJP1 TJP2 TKT TLE3 TLN1 TM9SF2 TMED10 TMED9 TMEM109 TMEM33 TMEM40 TMEM63A TMOD3 TMSB4X TNC TNFAIP8 TNIK TNXB TOLLIP TOMM34 TOP1 TOP2B TOR4A TP53RK TPI1 TPM1 TPM3 TPM4 TREML1 TRIM25 TRMT1 TRMT10A TRMT6 TRPC6 TSKU TSLIG3B TSPAN32 TSPAN33 TST TTC34 TTLL12 TTR TUBA1C TUBA4A TUBA8 TUBB TUBB1 TUBB2A TUBB4B TUBB8 TUFM TWF1 TXNL1 TYMP U2AF2 U2SURP UBA1 UBASH3B UBE2J1 UBE2L3 UBE2O UBXN1 UGDH UGP2 UMOD UNC13D UQCRB UQCRC1 UQCRC2 USP7 VAMP8 VAPA VAPB VARS1 VASN VASP VAT1 VCAM1 VCAN VCL VCP VDAC1 VDAC2 VDAC3 VEGFC VIM VPS13C VPS26B VPS33B VTN VWF WAPL WARS1 WASF2 WASL WDR1 WDR44 WDR5 WDR6 XPO6 XRN2 XTBD1 YARS1 YBX1 YBX3 YWHAE YWHAG YWHAH YWHAQ YWHAZ ZC3H15 ZC3HAV1 ZFR ZG16B ZNF207 ZYX
